Gene lists read by software from the paper's tables and supplementary files (Rummagene). Names were converted to human gene symbols, whatever the organism studied; row order is not kept.

Genes (22): KIF5C, NPPB, ANO3, SLC5A12, AGTRAP, TAP1, MUC15, MAD2L2, NSUN6, HLA-DOB, MTHFR, NAV2, CLCN6, FBXO2, DISP3, HLA-DRA, CACNB2, BTNL2, DRAXIN, PSMB8, FBXO6, KIAA2013
Column: Table2.XLSX-一审修改通路-Unnamed_1
Caption: Click here for additional data file

Genes (22): NPPB, HLA-DOB, CDK8, MAD2L2, CLCN6, KIAA2013, FBXO6, TAP2, KIF5C, WASF3, FBXO2, AGTRAP, PSMB9, PSMB8, MTHFR, HLA-DRA, TAP1, MUC15, DRAXIN, BTNL2, ANO3, NSUN6
Column: fgene-12-724533.nxml--SSC
Caption: 14, 10, 6, and 2 before (−) parturition and day 1 after (+) parturition (**Table 3**)  Results of the combined analysis with the reported swine mammary gland transcriptome and milk production ability GWAS dataGene symbolNAV2SLC5A12ANO3MUC15BTNL2HLA-DRASLA-DRB1SLA-DQB1SLA-DQA1HLA-DOBTAP2PSMB8PSMB9TAP13.18E-022.79E-04(−10) vs (−14)6.56E-012.66E-011.63E-02

Genes (6): RNF6, CACNB2, SLC5A12, NAV2, DISP3, LYPD6B
Column: fgene-12-724533.nxml--Gene_symbol

Genes (11): HLA-DRA, NAV2, TAP2, MUC15, SLC5A12, TAP1, ANO3, PSMB9, PSMB8, BTNL2, HLA-DOB
Column: fgene-12-724533.nxml--Results_of_the_combined_analysis_between_the_previous_RNA-seq_and_the_current_GWAS

Paper: PMC8523896
